Paper: PMC11568154 (part 2 of 3)
Source: Rummagene, which extracts columns of genes from supplementary tables. Genes are given as human symbols even where the study used another organism, and not in the table's order.

Column: 41698_2024_752_MOESM1_ESM.pdf-51-GJA1
Genes (63): GPIHBP1 RARRES2 IL33 SIGMAR1 RAMP3 GRB10 PLG MET LSM5 EXT1 RAB32 TRIB1 STC1 AKAP12 ACO1 AQP1 MYC PLOD3 GRINA CAV2 SOX17 MPC1 COXFA4 CCN2 TNFRSF10D RUNX1T1 RIDA SQLE NDUFB2 MYCT1 WWP1 SOX7 AFDN PON3 CEBPD CHMP5 NRBP2 SLC22A1 PODXL TRIM55 TCIM PDIA4 RBPMS MTUS1 ABCB4 RPS6KA2 AGFG2 DLC1 FGL1 FAM20C SERPINE1 RCL1 FABP4 CAV1 EPHB4 AGMO SNTB1 POR ANGPT2 GNG11 THSD7A GNE PERP

Column: 41698_2024_752_MOESM1_ESM.pdf-51-MTHFD1
Genes (62): ACSM1 ACSM2B APOH APOC1 SERPINA1 FAH IGFBP4 SERPINF1 ACSM2A NQO1 SERPINA6 QPRT REEP6 GAMT SERPINA5 NFIX SEC11C TMEM98 PIPOX ECI1 APOC4 SORD SLC13A5 ASGR2 KAT2A ANAPC11 GNPTG FBXO31 CCL16 DCXR AQP9 APOE BLVRB GALK1 APOC2 ASGR1 NOTUM VTN NHERF2 P4HB CPPED1 HPN SULT2A1 PRODH2 HACD3 UQCR11 CES1 SAT2 HLF GATM OSGIN1 CISD3 NDUFV2 CYB5A ACAA2 NUPR1 GCSH NDUFB7 SHMT1 PRDX2 TM4SF5 SERPINF2

Column: 41698_2024_752_MOESM1_ESM.pdf-51-POLR1D
Genes (62): RPLP1 MRPL52 RNASEK TXNDC17 SPTSSA SEC11A EIF5A NME4 GABARAP UQCRC2 TMEM256 GPX2 METRN COX5A SNF8 NT5C3B RPL38 PSME2 RPL19 RPL23 RTRAF MT1A RSL1D1 PSMB3 NUTF2 APRT PSMB5 RPS27L RPS2 ALDH3A1 CALCOCO2 CLDN7 RPS15A TOM1L1 ATP5MC1 APEX1 SEPHS2 COX4I1 FDXR ERH ELOB RPS17 RPL27 RPL4 SLC25A39 TMEM219 C1QBP IL32 RPL13 TNFRSF12A UBB NOB1 TUFM PHB1 ALDH3A2 ESD BACC1 NME1 NME2 PSMA6 RPL26 RPL23A

Column: 41698_2024_752_MOESM1_ESM.pdf-52-CCL20
Genes (62): ARL6IP5 CMC1 NAA50 INPP5D CLDND1 GOLGA4 CCDC12 ABHD5 BHLHE40 WDR82 SHISA5 CSRNP1 SP110 SATB1 GNAI2 RNPEPL1 EIF1B CXCR6 TWF2 RBM6 CD47 ARPC4 CAMP SP100 DCP1A SETD2 MYD88 TMA7 GPR35 PDCD6IP CMTM7 SETD5 PBRM1 ATG3 PTMA CRBN OXSR1 PPP4R2 NUCLEOLIN CD96 CAB39 NKTR FOXP1 RHOA CX3CR1 BBX PRKCD NFKBIZ RASSF1 EOMES ARHGEF3 SNRK RYBP ANKRD28 LRRFIP1 IQSEC1 ARL4C PRKAR2A SELENOK CBLB TMF1 UBE2F

Column: 41698_2024_752_MOESM1_ESM.pdf-52-ATP5ME
Genes (58): SEC31A GHR CXCL13 RBM47 C6 QDPR RBPJ SRD5A1 KLKB1 ANXA10 TBC1D9 PPARGC1A MYO10 ANKH NAAA CXCL1 SLC12A7 UGT3A1 MSX1 NICOL1 SORBS2 SLC1A3 AFM SDHA DAB2 CYP4V2 SPRY1 GASK1B PGRMC2 FNIP2 UGT2B7 PDLIM5 ADGRA3 LAP3 BMP2K TDO2 FAT1 CXCL8 PAPSS1 FAM13A RETREG1 TLR2 CXCL2 C9 HSD17B13 SCARB2 CTSO ACSL1 ANXA5 MANBA OCIAD1 RGS12 SH3BP2 HPGD CXCL3 EREG LDB2 MRFAP1

Column: 41698_2024_752_MOESM1_ESM.pdf-52-COL15A1
Genes (62): AIF1L APOA1 SERPING1 C11orf96 SLC1A2 ZNF503 HPX PALD1 NPDC1 CDHR5 TKFC NDUFC2 CCND1 BKGD TMEM179B MBL2 SLC44A1 DEPP1 BBOX1 CD59 KIAA1217 ENG EGFL7 CD151 CADM1 PC MAT1A ADIRF CDH23 SNCG PDE2A DCHS1 GSN PRXL2A ECHS1 ABCC2 CYP2C9 CPN1 DIPK1B GLYATL1 TSPAN18 CYP2C18 APOC3 ATP5MK SWAP70 ITIH2 TEAD1 MMRN2 FZD4 NIBAN2 MRPL41 PBLD CAVIN3 SCD JCAD LRP5 ANO1 RDX GOT1 HHEX EPB41L4B F2

Column: 41698_2024_752_MOESM1_ESM.pdf-52-ETFB
Genes (18): SLC27A5 CHCHD10 RGN ARSL GPC3 UPB1 FOXA2 PCK1 UQCR10 SLC25A18 CDC42EP1 MAOA TST FTCD SOD1 SDF2L1 PGRMC1 SMARCA1

Column: 41698_2024_752_MOESM1_ESM.pdf-52-ATP5PD
Genes (56): NAA10 RPL39 RPL18A PGLS GPX4 RPS21 PDCD5 RPL36A EIF3L FUNDC2 UBA52 EIF3G MRPL12 RPS4X CENPX MICOS13 RPS16 CCT8 TIMM13 RPS15 SLC25A5 RPL10 RPS5 ATP5F1D AHCY SUMO2 ECH1 ANKRD29 RPS4Y1 RPL36 RPL18 NDUFA11 RPL17 ADISSP RPL28 RPS28 TOMM22 ALKBH7 EIF3K TXNL4A RPL13A FKBP1A TMEM238 MCTS1 CBR1 RPS11 MYL12B SNAP29 MIF EEF2 FTL LGALS4 SNRPD2 LAGE3 SMIM26 ST13

Column: 41698_2024_752_MOESM1_ESM.pdf-53-TIGIT
Genes (62): HCLS1 FGFBP2 G3BP2 GYG1 RHOH TSC22D2 CDV3 SMC4 SIAH2 PPP1R2 RNF7 HOPX RASA2 WDR1 EIF4A2 SLBP DHX15 ZBTB38 ACAP2 KLF3 LRPAP1 AREG TTC14 PARP14 CNOT6L RNF168 SLC75A1 TRA2B MBNL1 CTBP1 RFC1 XRN1 CD38 TFRC TMEM165 ATP1B3 ARAP2 ABTB1 BOD1L1 YTHDC1 GOLGB1 U2SURP MED28 SKIL SPON2 TFDP2 ATP8A1 PAK2 TIPARP H1-10 S100P ADD1 CCNL1 KPNA4 GPR171 DHX36 CCNI RAP2B MXD4 SERP1 LYAR TBC1D1

Column: 41698_2024_752_MOESM1_ESM.pdf-53-NNT
Genes (62): EGR1 SMAD5 HK3 LMAN2 RBM27 FAM8A1 F13A1 ZSWIM6 ITGA1 DHFR AFF4 HRH2 MAST4 LCP2 AFAP1L1 TENT2 SPINK1 MAN2A1 GNPDA1 DBN1 MCCC2 TMED9 KGD4 CPEB4 CD83 ERGIC1 NAIP CANX CD74 OCLN CSNK1A1 IL6ST PHACTR1 MACROH2A1 FST ZFYVE16 NEDD9 ELL2 GM2A SERINC5 MAP3K1 PLK2 CSF1R ARRDC3 CLINT1 C5orf24 BHMT ABLIM3 MEF2C SNX18 PXDC1 IPO11 LY86 ARL15 LTC4S MGAT1 FAXDC2 PFDN1 SERPINB6 HIVEP1 HBEGF RNF130

Column: 41698_2024_752_MOESM1_ESM.pdf-53-FXYD6
Genes (62): TPT1 MGP RHOJ MEIS2 SERPINA3 TSPAN9 RBP5 TMT1B ENTPD5 TMTC1 LTA4H NDUFB1 ETFRF1 RDH16 NTN4 CDK2AP1 VWF LHFPL6 GJB2 AMDHD1 LTBR IFI27 OAF NUAK1 SLC25A47 ANG IVD C1S TMEM255B COL4A2 TJP1 CKB PCDH17 CPB2 ESAM TSC22D1 ARHGEF12 SLC25A15 SERPINA4 EMP1 ERBB3 SLCO1B1 GPD1 COL4A1 PTPRB ALDH6A1 EDNRB ROBO4 ATP5MJ FLT1 FERMT2 SLC10A1 TXNRD1 GSTZ1 FOXA1 CRIP2 GPC6 PPFIBP1 C1R SPRYD4 CLEC14A F10

Column: 41698_2024_752_MOESM1_ESM.pdf-54-RASGEF1B
Genes (59): EMB CAST LNPEP SMARCA5 UBE2B ERBIN CCNH EIF4E GPRIN3 HNRNPA0 MCUB GOLPH3 PRKAA1 PDE4D CHD1 OTULIN HNRNPD BDP1 DNAJC21 F2R JADE2 MED10 PTGER4 SREK1 PARP8 GPBP1 HNRNPDL NFKB1 UBE2D3 NIPBL PLAC8 IRF1 PPM1K LPCAT1 CDC42SE2 ANKRD37 FYB1 IQGAP2 ELF2 GZMA TET2 IRF2 GZMK DDX46 PIK3R1 TNFAIP8 CSF2 LMNB1 IL7R HMGB2 ENC1 H2AZ1 SPCS3 CASP3 KIF2A TMEM154 BASP1 PPP2CA SUB1

Column: 41698_2024_752_MOESM1_ESM.pdf-54-RNF144B
Genes (61): SEC63 RGL2 MAN1A1 TREM2 OGFRL1 HSPA1A LPA STX7 LST1 IER3 GPLD1 AGPAT1 VNN1 VEGFA ADGRG6 SOD2 SOX4 EPB41L2 SERINC1 NOTCH4 MYO6 TENT5A GINM1 DDAH2 HSPA1B HLA-DPB1 HLA-DPA1 SGK1 PLA2G7 NUDT3 SUN1 C6orf89 CALHM6 HLA-DMB QKI SASH1 SNX9 PHACTR2 NEU1 KCTD20 DST HLA-DRB1 FGD2 CDKN1A NCOA7 HLA-DQA1 HLA-DRA ENPP1 FOXO3 ALDH8A1 HLA-DMA HLA-DOA HLA-DRB5 C6orf62 MARCKS UBE2J1 CNPY3 SLC22A7 AIF1 NFKBIE CDC50A

Column: 41698_2024_752_MOESM1_ESM.pdf-54-GCHFR
Genes (62): ACOX1 BCAR1 GFOD2 HSBP1L1 ONECUT2 PCGF2 GNA11 CCL14 RAMP2 SLC27A2 SLC47A1 GPT2 MYO1C NR2F2 CDH5 CDH2 MT1H UACA MT1G G6PC1 ANPEP C2CD4B NFIC SLC66A2 CDH13 GOT2 FASN MSRB1 ARHGEF15 CASKIN2 FSTL3 PIEZO2 CAVIN1 HP OSBPL1A CES2 ONECUT1 EMP2 IRX3 CCL23 DHODH GPRC5B SERF2 GLTPD2 JUP DOC2B MT1X ARHGAP23 ABCA6 HPR ABCC3 CETP HSD17B2 HSBP1 NTAN1 CPNE2 TTR SOX9 DUSP3 CLUH MYOM1 SPG21

Column: 41698_2024_752_MOESM1_ESM.pdf-55-FAM53C
Genes (61): G3BP1 HLA-A HLA-C PPP1R10 GPSM3 CREBRF NCR3 IK PHF1 GRK6 HLA-B ABCF1 SERPINB9 PRR7 HNRNPAB HLA-E ETF1 TNF H4C3 DEK PSMB8 CLIC1 HLA-F TAF7 PSMB9 PAIP2 TAP2 CYFIP2 HMGA1 UBE2D2 TAP1 HNRNPH1 TAPBP DEF6 TCERG1 NR3C1 PPP1R18 PTTG1 RNF145 DUSP1 PPP2R2B DOCK2 STING1 DIAPH1 HAVCR2 RIPOR2 STK10 PURA LARP1 GFOD1 TRIM38 MYLIP CCDC69 BTN3A2 ANXA6 POLR1H HLA-DQB1 LTB BRD2 FLOT1 SERPINB1

Column: 41698_2024_752_MOESM1_ESM.pdf-55-TTYH3
Genes (62): CYP3A7 GIMAP8 RAC1 MLXIPL AHR FGL2 CYP3A5 MKLN1 AZGP1 UBE2H CUX1 PILRA TRIM56 CPVL EGFR CPED1 PSMA2 CLDN12 PON1 RPA3 IGFBP3 LAMTOR4 LAMB1 STAG3 CYP51A1 ZKSCAN1 GTF2I ASL TBXAS1 YWHAG CD36 DNAJB9 IGFBP1 AKR1D1 AASS GUSB HIPK2 FSCN1 RALA GNB2 KDELR2 TMEM106B FZD1 TCAF1 CCDC71L HIP1 TFR2 INHBA PCOLCE DOCK4 SNX10 BCAP29 PTPN12 NAMPT ADCY1 GPNMB TSPAN13 PDK4 THAP5 BLVRA OGDH NDUFA5

Column: 41698_2024_752_MOESM1_ESM.pdf-55-SEMA6B
Genes (60): ANGPTL8 A1BG PGLYRP2 AR MIMS2 ATP5PF CDC42EP5 MYL9 RASIP1 JAM2 TIPE1 MRPL34 NECTIN2 PPP1R14A LBP BACE2 FGF21 IFI30 CEBPA GJB1 ASPDH GDF15 SHROOM4 EFNB1 HSPA12B TSHZ2 DDT CLDN5 EXOC3L2 PRDX4 HNF4A SOX18 TIMP3 INSR IL3RA CXADR CSTB TSPAN6 PLVAP DOK5 TSPAN7 SEC14L2 CYYR1 BCAM CYP2D6 SNAI1 TMEM205 NOVA2 SERPIND1 ATRN DIPK2B SHANK3 TFF3 COX7A1 CEACAM1 ERG ADAMTS1 COMT LSR TMPRSS6

Column: 41698_2024_752_MOESM1_ESM.pdf-56-SRSF3
Genes (59): ARHGAP18 TAGAP SEPTIN7 SFT2D1 IGF2R CYCS CCND3 EZR SKAP2 POLR1F NUDT1 UTRN PHF3 H2AZ2 SYNCRIP FYN TAX1BP1 DBNL PRDM1 DYNLT1 PNISR HNRNPA2B1 STX11 UPP1 PNRC1 ARID1B STK17A ZNF292 RNASET2 SMAP1 ACTB TMED4 BCLAF1 PHIP AKIRIN2 HECA CD164 CDK13 GTF3C6 SAMD3 WTAP SYTL3 ABRACL TREM1 ARL4A CHST12 PCMT1 MYO1G AOAH STARD3NL LFNG TRA2A IFNGR1 HERPUD2 TNFAIP3 SYNE1 KBTBD2 CITED2 AMD1

Column: 41698_2024_752_MOESM1_ESM.pdf-56-GIMAP6
Genes (63): TEK MSR1 DAPK1 C9orf72 MFHAS1 FABP5 MTSS1 MTDH CLN8 CDC37L1 ST3GAL1 RDH10 NCOA2 TACC1 LRATD2 GPT GOLM1 CSGALNACT1 PRKAG2 GADD45G PGM5 PLIN2 CARD19 KANK1 SYK KLF10 RB1CC1 BNIP3L GNAQ SMIM19 PLEC NDRG1 SLC39A14 LYN CTSL TP53INP1 ATP6V1B2 PLAT BAALC ZNF703 SLC7A2 PTP4A3 GLDC DPYSL2 NFIB PPP1R3B GEM BPNT2 ASAH1 HOOK3 MPDZ YTHDF3 LY96 ZFAND5 TNFRSF10B ASAP1 GDA KLF9 TJP2 DGAT1 PTPRN2 SLC1A1 CTSB

Column: 41698_2024_752_MOESM1_ESM.pdf-56-TCEAL9
Genes (9): MT-ND2 F8 MPP1 UROC1 LYPD2 IL13RA1 PLS3 LAMP2 RNF128

Column: 41698_2024_752_MOESM1_ESM.pdf-57-IKZF1
Genes (59): ERICH1 MTPN IFRD1 SAMD9L TES SARAF FAM133B SDCBP NSD3 BRAF GIMAP5 LSM8 DNAJB6 PPP2R2A NCF1 TMEM243 SAMD9 PCM1 GIMAP7 BCL7B PLEKHA2 SRPK2 AKAP9 LEPROTL1 AKR1B1 PDE7A PDLIM2 CHCHD2 PIK3CG PCMTD1 ATP6V1F PNPLA8 ZC3HAV1 SLC25A37 GIMAP1 RAB11FIP1 PRKDC DUSP4 HMBOX1 POLR2J3 VOPP1 MYBL1 SRI GIMAP4 ARPC1B TMEM248 TOX TERF1 LAT2 KMT2E DOK2 CDK6 AUTS2 KMT2C RSBN1L ZYX TSC22D4 MYOM2 IDO1

Column: 41698_2024_752_MOESM1_ESM.pdf-57-NINJ1
Genes (62): SLC31A2 NRARP AGPAT2 PSAP PPIF CPEB3 ENTPD1 ALDOB MYOF TSPAN14 IER5L FCN1 KLF6 CXCL12 KCNMA1 ABCA1 JMJD1C RRP12 RASSF4 SLC2A6 PPP1R3C PTEN OTUD1 REEP3 NCOA4 P4HA1 ZMIZ1 DHTKD1 STOM ORM2 NUP214 MRC1 RXRA PLAU LIPA TMEM245 ZEB1 FBP1 LRRC8A CYP2C8 PAPSS2 FRMD4A KLF4 FKBP15 UGCG PIK3AP1 NRP1 NSUN6 C5 SLC25A25 PALM2AKAP2 HSPA5 OGDHL FAM120A TLR4 PLAC9 ALOX5 ORM1 ITGB1 SLC31A1 PTGES PLXDC2

Column: 41698_2024_752_MOESM1_ESM.pdf-58-PAG1
Genes (62): RNF139 CCDC107 PAXX CYRIB YWHAZ ANP32B GLIPR2 DOCK8 PTBP3 RIPK2 NBN RAPGEF1 ANXA1 DNAJA1 LY6E PHF20L1 TUBB4B SSNA1 CLIC3 ATP6V1G1 DPP7 POLE3 FNBP1 ARPC5L OXR1 RAB14 TLE4 TLN1 DCTN3 TGFBR1 TRAF1 AGO2 B4GALT1 AKNA SURF4 PTGDS NFIL3 RNF19A TUT7 PSIP1 SMARCA2 SET TOPORS NR4A3 BAG1 ZBTB43 CEMIP2 OSTF1 UBE2R2 RGS3 SPTAN1 HNRNPK RALGDS UBAC1 ISCA1 C9orf78 RAD21 CKS2 SEMA4D SLA ERP44 HACD4

Column: 41698_2024_752_MOESM1_ESM.pdf-58-AVPI1
Genes (61): MS4A4A TCF7L2 HABP2 OAT GPAM HSD17B12 MPEG1 MAP3K11 LMO2 CDKN1C EHBP1L1 CTBP2 LRRC32 SLC15A3 MS4A7 CD81 PIK3C2A EIF3A TP53I11 MS4A6A PHLDA2 TRIM44 CTSD GANAB SLCO2B1 DDB1 FOLR2 TPP1 NOLC1 ARRB1 SPI1 BAG3 SAA2 AP2A2 RPL27A IFITM10 CPT1A SAA1 CELF1 RNF141 CDC42EP2 LIN7C OSBP ERLIN1 UNC93B1 LGR4 TNNI2 SAA4 WBP1L SERPINH1 SLC43A3 ACER3 LYVE1 DHCR7 CTNND1 ACSL5 IPO7 ARAP1 CHST15 TSPAN4 DGAT2

Column: 41698_2024_752_MOESM1_ESM.pdf-59-ARRDC1
Genes (60): DNAJC1 UPF2 OPTN ARL5B NRBF2 PDZD8 FAM107B PRF1 NFKB2 MAP3K8 ARID5B DDX21 ABI1 UBE2D1 ANXA11 TM9SF3 WAC PTPRE CELF2 DUSP5 KAT6B VPS26A SLK TRIM8 OGA RSU1 CCDC186 RGS10 HNRNPH3 SPOCK2 ITPRIP KIF5B GATA3 DDIT4 SAR1A CCSER2 RBM17 CREM CAMK1D SRGN HK1 ADAM8 PIP4K2A EPC1 BUB3 HNRNPF SMC3 YME1L1 PFKFB3 ADD3 APBB1IP CACUL1 HPS1 PDCD4 EGR2 SFMBT2 VSIR VIM CSGALNACT2 ANAPC16

Column: 41698_2024_752_MOESM1_ESM.pdf-59-PAK1
Genes (63): TAMALIN LRP1 SMCO4 NNMT TNFRSF1A FGD4 APLP2 C3AR1 PTMS TNS2 NRGN CSAD TMBIM6 A2M YBX3 CREBL2 PDGFD OLR1 ITPR2 KCNJ5 GLS2 HDAC7 ZNF385A CD63 SLC38A4 PCBP2 TMT1A ATN1 SLC37A4 FDX1 ETV6 RAPGEF3 BCO2 EPS8 CLEC4A LARP4 STAC3 ACVRL1 TMEM123 PPP2R1B ANO6 C1RL LRP6 MMP19 CD163 SC5D CLEC12A CLEC7A PICALM NR4A1 APOA5 BCAT1 CD9 PTS TTC36 IL18 KIF21A APOF RND1 CD4 PRCP SIDT2 MCAM

Column: 41698_2024_752_MOESM1_ESM.pdf-60-IFITM2
Genes (61): RAB1B CD44 DRAP1 SLC3A2 CFL1 VEGFB DGKZ EHD1 PTPRJ RELT KDM2A FAM89B FERMT3 CORO1B UBXN1 AIP NAP1L4 LSP1 PNPLA2 OTUB1 RNH1 TCIRG1 GRK2 UBE2L6 ILK CD6 IFITM1 CCDC85B CTSW FIBP PLAAT4 LPXN PPP1CA TMEM9B FAU SF3B2 POLR2G POLD4 TMEM109 SF1 RBM4 TBC1D10C UCP2 LDHA NUCB2 PDE3B GSTP1 IRF7 HBB TMEM258 ANKRD13D FNBP4 TRIM22 EIF4G2 CDK2AP2 RASGRP2 PRRG4 RSF1 RHOG AHNAK NUMA1

Column: 41698_2024_752_MOESM1_ESM.pdf-60-INHBC
Genes (63): DNAJC15 OS9 EFNB2 SLC7A7 P2RX7 DNAJC3 FNDC3A IRS2 SDS DUSP6 DRAM1 WASHC4 SLC41A2 LYZ RNASE1 GPR183 OAS1 LMO7 KCTD12 ACADS TM9SF2 P2RX4 HSPH1 GNS SCARB1 LRCH1 SH2B3 HSP90B1 ATP11A F7 AVPR1A ARHGEF7 MBNL2 PABPN1 TNFSF13B MLEC ANKRD10 TMBIM4 ITM2B RB1 DOCK9 HAL IGF1 RNASE6 GAS6 ELK3 COX6A1 PTPN11 CPM SLC46A3 LAMP1 CKAP4 DAD1 LPAR6 NDRG2 SLC35E3 CAMKK2 IRAK3 DGKH ATP2A2 GAS2L3 MDM2 RAB20

Column: 41698_2024_752_MOESM1_ESM.pdf-61-PCF11
Genes (61): KMT2A LAG3 CD3D SRPRA CLEC2D ARHGDIB CRTAM CD3G M6PR TAF1D PTPN6 ATP5MG KLRF1 CD69 KRAS FGFR1OP2 WNK1 LDHB KLRG1 SLC38A2 JAML PCSK7 KLRB1 KLRC1 CHORDC1 CHD4 SCAF11 KLRD1 SLC38A1 FKBP11 BIRC3 ATM H2AX ARF3 RESF1 PRSS23 FYRD1 SORL1 ETS1 CTSC CLEC2B CEP57 ZBTB16 C12orf57 CARD16 DDX6 KDM5A CASP4 CCNT1 KLRC3 GABARAPL1 KLRK1 CDKN1B CCND2 SLC2A3 CASP1 STRAP IL10RA KLRC2 FLI1 CD3E

Column: 41698_2024_752_MOESM1_ESM.pdf-61-DCAF11
Genes (62): HIF1A CYFIP1 ADAM10 LGMN SPPL2A NOP10 NPTN MAPK6 JDP2 LACTB TSPAN3 ADCY4 PLCB2 ASPG EIF2AK4 ACTN1 CIDEB GOLM2 EXOC3L4 LGALS3 ARHGAP5 SEL1L RAB11A CCPG1 RDH11 DAAM1 NPC2 BLOC1S6 ANXA2 SERPINA11 SERPINA10 SPRED1 DYNC1H1 TMOD3 ZFP36L1 PRMT2IP NFKBIA KTN1 ETFA TNFAIP2 PDIA3 COXFA4L3 WARS1 SNAP23 MAP2K1 CLPX HEXA EML1 EID1 OAZ2 PLEKHO2 EHD4 CALML4 NUMB KLC1 DMXL2 FOS TMED10 PPIB DHRS7 TRIP11 ZNF106

Column: 41698_2024_752_MOESM1_ESM.pdf-62-TUBA1B
Genes (62): EEA1 PFDN5 GNPTAB BIN2 DAZAP2 ARHGAP9 MPHOSPH8 KRT86 IFNG TESC PRR13 NCKAP1L HNRNPA1 SMAGP GLIPR1 RILPL2 SELPLG RSRC2 CTDSP2 UBC STAT6 OASL MYL6 LIMA1 ATP2B1 RAP1B HMGB1 GLTP C12orf75 TMPO ORAI1 VPS37B CNOT2 SRSF9 PPP1R12A MLXIP OSBPL8 ITGA5 PHLDA1 PXN RAB21 RAN NUP58 SOCS2 RASSF3 BAZ2A MED13L TUBA1A UBL3 RPL41 TUBA1C USP15 ITGB7 TAOK3 RHOF UBE2N NCOR2 ARPC3 NAP1L1 VEZT BTG1 SMARCC2

Column: 41698_2024_752_MOESM1_ESM.pdf-62-DNAJA4
Genes (61): LONP2 SNN TNRC6A ATP6V0D1 ITGAX TMEM88 MT1E VMO1 STX4 MAF IGSF6 CYB5D1 TMEM204 MT2A ZFHX3 FURIN SNX29 IDH2 MTHFS CLEC10A ZG16 ABHD2 SLC43A2 SHBG MEF2A MESD VPS35 TLNRD1 SELENOS CNEP1R1 CRK CDH1 XAF1 RIPOR1 SCIMP CARHSP1 CX3CL1 MYH10 OTOA KARS1 TNFSF13 DYNC1LI2 LCAT SLCO3A1 NME3 ABAT MAPK3 IGFALS RNF167 LPCAT2 SCARF1 CLN3 PDXDC1 RFLNB TAT PCSK6 TAX1BP3 PYCARD ACSM5 CXCL16 CD68

Column: 41698_2024_752_MOESM1_ESM.pdf-63-ALOX5AP
Genes (62): CALM1 GPR18 INTS6 MIA2 YY1 RBM25 GZMB GNG2 EPSTI1 FOXN3 HSP90AA1 BATF PPP4R3A ERO1A BCL11B ARF6 GZMH MAPK1IP1L LRP10 NCOR2 TC2N HNRNPC IFI27L2 MYCBP2 SPTLC2 UPF3A ZBTB1 GCH1 SRSF5 FBXO34 CCDC88C PCNX4 IRF2BPL GPR65 CHMP4A RIN3 RPS29 RALGAPA1 SNX6 FAM177A1 ELF1 PAPOLA PPP2R5C N4BP2L2 LCP1 PSEN1 EVL IRF9 COMMD6 SYNE2 ARGLU1 PNN BAZ1A RGCC MIS18BP1 RPL36AL PSME1 ZC3H13 PRKCH DDX24 SNW1 PTGER2

Column: 41698_2024_752_MOESM1_ESM.pdf-63-GAS7
Genes (63): WSB1 PECAM1 PNPO LGALS3BP EPB41L3 ABCA5 VAT1 PPP1R9B UBE2Z ATP6V0A1 SECTM1 CCL3 SLC38A10 CLTC GIT1 CCL8 LGALS9 NSRP1 NPLOC4 DGKE PMP22 SPAG9 GAA DYNLL2 VMP1 EMILIN2 RAB31 AFG3L2 NFE2L1 GNA13 CCL2 PSTPIP2 GRN PTPRM CCDC47 FAM20A TOB1 RAB34 ABCA8 SOCS3 CD300E YPEL2 MAFG TAOK1 NPEPPS RIOK3 C18orf32 COLEC12 RASD1 SEC14L1 SCPEP1 AKAP1 TUBB6 CCL3L1 WDR45B MAP2K3 DCAF7 ADAP2 GCGR SYNGR2 TIMP2 AP2B1 CD300LF

Column: 41698_2024_752_MOESM1_ESM.pdf-64-RCOR1
Genes (60): GSPT1 ADPGK UBE2Q2 YPEL3 PDCD7 USP3 RASGRP1 IQGAP1 LITAF CSK ANP32A RTF1 SCAMP2 HBA2 AKAP13 ARL6IP1 CORO1A SPN SRP14 LAT GPR132 B2M MAZ PKM IL4R ISG20 PML SOCS1 RAB8B UBN1 APOBR RORA SLTM ATP6V0C IL16 EIF5 RNPS1 CCNDBP1 BNIP2 LYSMD2 SPSB3 KLF13 SNRPN BCL2A1 NSMCE3 UBE2I CHD2 RAB27A VPS13C MVP MORF4L1 TLE3 RBBP6 PSTPIP1 GTF3C1 CRIP1 HBA1 PRKCB CIB1 SRRM2

Column: 41698_2024_752_MOESM1_ESM.pdf-64-TCF4
Genes (61): HAMP PPM1N C19orf38 HOMER3 CYP2B6 PRKACA FOSB CNDP1 TRMT1 PLAUR FFAR2 THOP1 AP2S1 EBI3 ADGRE2 COLGALT1 PRKCSH ANGPTL4 POU2F2 CD320 TYROBP USF2 FCGBP CALM3 LMAN1 CYP4F2 MYDGF ADGRE1 LRG1 RCN3 PRAM1 PNPLA6 ACP5 LDLR CALR LYL1 C3 MAN2B1 CFD MFSD12 FCGRT PLD3 PLIN5 LRRC25 STXBP2 CYP2A6 C5AR1 GARRE1 KANK3 RNF152 GRAMD1A KHSRP AXL CREB3L3 GADD45B MCOLN1 ICAM1 CYP4F3 BST2 GNA15 CD209

Column: 41698_2024_752_MOESM1_ESM.pdf-65-SEPTIN1
Genes (63): MLLT6 KDM6B ZNF207 TP53 CCL5 SLFN5 ZNF267 IST1 COTL1 RBL2 PFN1 CDK12 ITGAL NUFIP2 IRF8 FUS CHD9 PRPF8 MAP1LC3B CKLF PER1 EVI2B EVI2A PSMB10 ADGRG1 TERF2IP TNFSF12 CHD3 N4BP1 PAFAH1B1 NCOR1 CMTM3 ARRB2 TRAPPC1 HIC1 CYLD CMIP CYBA EIF4A1 MPRIP HERPUD1 UNC119 SSH2 CMC2 POLR2A FLII CNOT1 CTDNEP1 SYNRG RNF166 STARD3 CMTM2 TENT4B PITPNA TCF25 VAMP2 CCL4L2 CCL4 ANKRD11 SNTB2 PLSCR3 ACAP1 NLRC5

Column: 41698_2024_752_MOESM1_ESM.pdf-65-RRAS
Genes (61): LILRA1 CD40 LILRB5 IFNAR1 FPR3 ID1 THBD DNAAF9 RRBP1 IFNGR2 ZGPAT ETS2 RCAN1 IL10RB GNAS LILRB1 SIGLEC1 RPN2 CTSA APP SIRPA CD33 LILRB4 OSCAR NRIP1 LAIR1 LIME1 SDC4 LENG8 AP2A1 PFDN4 SULF2 SLPI DBNDD2 FPR2 SERINC3 LILRB3 RUNX1 CEBPB BACH1 ATF5 SLC23A2 SIGLEC10 ABCG1 CTSZ CST3 PLTP ITSN1 HM13 ZNFX1 LILRA2 TGM2 CD93 SRC LILRA5 TPD52L2 LILRB2 SAMHD1 MAFB BMP2 HCK

Column: 41698_2024_752_MOESM1_ESM.pdf-66-IKZF3
Genes (61): SMCHD1 ANKRD12 ME2 CYTH1 KPNA2 ERN1 METRNL MALT1 DDX5 PTPN2 CSNK1D ROCK1 RNF213 UBALD2 PITPNC1 CHMP1B ORMDL3 ABI3 HEXIM1 LPIN2 SRSF2 SMAD7 KANSL1 LLGL2 KPNB1 ACTG1 TSEN54 STAT3 LUC7L3 TBX21 JPT1 RARA SKAP1 MAPRE2 SPOP MMD BPTF SMAD2 USP36 CD300A SLC16A3 JMJD6 RHBDF2 GRB2 SEPTIN9 ARHGDIA NHERF1 MBD2 EIF1 SLC25A19 MYL12A FMNL1 ICAM2 LIMD2 KRT10 IFI35 EIF4A3 H3-3B TGIF1 CD7 TMC6

Column: 41698_2024_752_MOESM1_ESM.pdf-66-AGPAT3
Genes (63): ACOT9 GRK3 RTL8C BTK PPM1F SLC16A2 GPR34 GLA PPARA AP1S2 AP1B1 PDGFB MT-CO1 VSIG4 HMOX1 EBP MAFF CYBB TCEAL8 TYMP BEX3 TUG1 CYTH4 CSF2RA GUCD1 HSD17B10 BCAP31 TIMP1 SMTN CSNK1E ADA2 NAGA MT-ND1 DENND6B XBP1 ARSD F9 NONO ARSA APOL1 SMDT1 GK SAT1 XIAP ATF4 COL18A1 TRIOBP PLXNB2 ATP6AP1 MT-CO2 NCF4 CYB5R3 BID SERPINA7 CFP KIAA0930 UBA1 FHL1 PTTG1IP YWHAH COX7B TCN2 VMA21

Column: 41698_2024_752_MOESM1_ESM.pdf-67-PMAIP1
Genes (61): DNMT1 RASAL3 TMIGD2 KLF2 TNFSF14 TRAPPC5 TMEM259 MYO9B MATK UBL5 IER2 BRD4 HNRNPM GZMM ILF3 S1PR5 BSG OAZ1 MKNK2 REX1BD TNFSF9 JUND ADGRE5 S1PR4 ICAM3 TPM4 SSBP4 CDKN2D MYO1F ZBTB7A TICAM1 CDC37 HSH2D ABHD17A CNN2 SHFL DDX39A LSM7 IL27RA PWWP3A RAB11B TLE5 ARRDC2 PTBP1 MBP MIDN CSNK1G2 CIRBP SAFB JUNB TRIR PDE4A MOB3A MAST3 MCEMP1 PKN1 VAV1 SMARCA4 DNAJB1 SLC44A2 FKBP8

Column: 41698_2024_752_MOESM1_ESM.pdf-67-MT-ATP8
Genes (10): MT-ND4 MT-ND3 CYP8B1 MT-CO3 PPP1R17 CYP1A2 MT-ND4L MT-CYB MT-ATP6 MT-ND5

Column: 41698_2024_752_MOESM1_ESM.pdf-68-COPE
Genes (63): KCNK6 ERCC1 SERTAD1 PRNP EMP3 TGFB1 SNRNP70 ZFP36 PLAGL2 RPS9 PRMT1 PAF1 NUP62 HNRNPL BAX NFKBIB HNRNPUL1 RELB SNX5 IGFLR1 SHKBP1 NKG7 IL4I1 MAPRE1 FAM110A GPCPD1 BCL3 VASP SIRT2 TBCB CEBPG RABAC1 CD37 EGLN2 NXT1 UBE2S SNRPB COMMD7 RPS19 NAPA PPP2R1A NOP53 SIRPB1 APMAP PLCB1 GMFG CARD8 HCST FXYD5 LAIR2 CAPNS1 RASSF2 ERF UBE2M MYADM SELENOW FPR1 ACTN4 CST7 ZNF331 NFKBID ARHGEF1 PPP1R15A

Column: 41698_2024_752_MOESM1_ESM.pdf-69-RALY
Genes (61): SH3BP1 APOBEC3G PSMA7 B4GALT5 IL2RB RGS19 LGALS1 RBM38 DIP2A SUN2 ITGB2 SELENOM ATP5F1E PRMT2 EP300 PHF20 RAB5IF YWHAB MYH9 RNF114 STK4 DDX27 OGFR PPP1R16B MRPS6 HMGN1 NFATC2 MX2 SON LGALS2 SLC5A3 DYNLRB1 SAMSN1 USP16 RBX1 NCOA3 RBM39 MTFP1 PREX1 GGA1 TRAPPC10 MMP24OS SYNGR1 RPL3 MAPK1 TPST2 APOL6 DDX17 RAC2 PTPN1 ADA MMP9 TNRC6B JOSD1 S100B PPDPF ADORA2A TOP1 TTC3 BTG3 EIF2S2

Column: 41698_2024_752_MOESM1_ESM.pdf-70-TOB2
Genes (50): PBDC1 MSN PARVG TMSB4X CHST7 RBM3 EIF2S3 WAS AKAP17A IDS NUP50 MAGED2 TSPO PIM3 DDX3Y ARFGAP3 SH3KBP1 FLNA ITM2A TSC22D3 SLC25A6 STAG2 SH2D1A SMC1A SYAP1 DDX3X SH3BGRL SMS PGK1 PRKX TKTL1 PLP2 ATP6AP2 MT-ND6 ATRX IGBP1 EMD NBDY IL2RG ARMCX3 RAB9A THOC2 CD99 OFD1 SEPTIN6 SASH3 ARHGAP4 TSPYL2 G6PD MECP2

Column: 41698_2024_752_MOESM1_ESM.pdf-71-Gene_symbol
Genes (49): MT-CYB MCL1 ZFP36L2 LMNA SELENOP DAB2 MT-ND4 ZNF331 SLC40A1 FOSB VPS37B PRRC2C MT-ND1 CST7 MT-ND2 KDM6B FCGRT CCL5 MAF MT-CO1 FUS MS4A6A CREM USP36 NR4A3 ALB MT-ND5 ARL4C LGMN IL32 NRP2 TPT1 GYPC C1QB MT-ATP6 MT-ND3 ZFHX3 GNAS NKG7 C1QA PER1 RNASE1 MT-CO3 NR4A2 FOS NFKBID SON F13A1 STAB1

Column: 41698_2024_752_MOESM1_ESM.pdf-73-RPL7A
Genes (59): HSPA1B CCL8 STAB1 MGST3 DAB2 PARK7 RNASE1 CCL3 PLAU ANXA2 RPL8 MYL12B RPL36AL PSMA7 NOP10 RAN RPS3A NRP1 MIF LGMN BLVRB MT-ND2 SOD1 SLC25A3 RCAN1 SRP14 ENO1 SUMO2 YBX1 COX5A GYPC ANXA1 RPS7 RPL11 ATP5MC3 FCGR2A DBI CAPG RPL19 SEC61B COX7A2 CCL2 GPX4 ATP5PF HSPA1A KLF6 APOA2 CHCHD2 ACTB PTGES3 NDUFA13 MT-ND1 ACTG1 RPLP1 RPL10 SKP1 SGK1 TUBA1B COX5B

Column: 41698_2024_752_MOESM1_ESM.pdf-74-ZFP36L1
Genes (47): CTSB C1QA NR4A2 ITSN1 GADD45B RUNX1 GEM MAF FOS CCL4L2 FOSB SELENOP CCL3 MSR1 EGR1 PLAU MRC1 CCL8 C1QB CXCL8 EGR2 IER3 LILRB5 FOLR2 SLC40A1 TNF RNASE1 ZFP36L1 CYB5D1 MS4A6A PRDM1 CD209 CCL2 TNFAIP3 DAB2 CD83 CCL4 GSN ABL2 KLF6 PPP1R15A CCL3L1 CXCL1 ATF3 GYPC HOMER3 FSCN1

Column: 41698_2024_752_MOESM1_ESM.pdf-75-NFKBIA
Genes (59): C1QC FOS GPR34 PTGS2 ICAM1 ZFP36 CD14 MEF2C IL1B LILRB5 KDM6B MAFF LYVE1 NFKBIZ NR4A3 NFKBID PNRC1 CCNL1 TPT1 CXCL3 MRC1 WWP1 RUNX1 FRMD4B MS4A4A OTUD1 NR4A1 CD74 SPRED1 RCAN1 LGMN NRP2 FOLR2 RALGDS RGS10 ITM2B DNAJB1 PMAIP1 JUNB PHACTR1 IGSF21 KLF10 CXCL2 SGK1 JUN IGF1 HSPA1B CSRNP1 FCGR2A BHLHE40 ARL5B HSPA1A STAB1 SLCO2B1 IER2 SLC40A1 RASGEF1B MAF ID2

Column: 41698_2024_752_MOESM1_ESM.pdf-77-CD9
Genes (62): ALDH1A1 FKBP4 ATP6V1F NOP10 CD63 MGST3 PSMA7 PSMA1 GSR ANXA2 SEM1 NPL PSMB6 LAMP1 SH3BGRL3 ENO1 PSMD1 TDP2 PLA2G7 CBR1 PSMA3 FABP5 TUBA1C HSPB1 PSMB3 CAPG GSTO1 ACOT13 PSMC1 BRI3 PKM RPS27L S100A9 ATP6V1A HINT1 DBI GDF15 ASPH IL18BP PSMD11 UQCR10 SQSTM1 GM2A VCP GLRX SRP14 CTSA SERF2 RIT1 ACP5 SELENOW FERMT3 VAT1 SEC61B ATOX1 POMP TXNDC17 PSMB5 COXFA4 SPP1 PSMD2 UQCRQ

Column: 41698_2024_752_MOESM1_ESM.pdf-78-MGST1
Genes (61): BCAP31 PSMA6 S100A11 STMN1 APOC2 PSMB4 TIMP2 PLEKHB2 HSPE1 ADRM1 H2AZ1 COX5A CALM3 GPX4 RGCC TTR CTSB APOE FTH1 APOH BAG3 AP2S1 ADI1 GSTA1 ATP5MC3 CYP2E1 LDHB TUBB VIM PLD3 CTSL CD68 RHEB MIF NDUFB2 MYL6 HSPA9 UBC MAFG LSP1 GRN SOD1 ATP5MF CSNK2B SNX3 CD99 PSMB1 ITGAX CALR ZFAND2A HSP90AB1 TUBA1B CREG1 GSTP1 COX6C HSP90AA1 PSMB2 ATP6V0B TOMM5 FGG CHCHD10

Column: 41698_2024_752_MOESM1_ESM.pdf-79-Gene_symbol
Genes (5): LST1 S100A4 G0S2 TIMP1 FCN1

Column: 41698_2024_752_MOESM1_ESM.pdf-81-CD52
Genes (6): CD48 RPS19 LILRA5 CYTIP WARS1 CFP

Column: 41698_2024_752_MOESM1_ESM.pdf-83-AQP9
Genes (18): SLC2A6 IFI30 C19orf38 RPL28 FPR1 RPS8 CDC42EP2 RPL41 FAU NAMPT MYO1G PLAC8 BCL2A1 FTH1 CSTA CD300E RPL8 CD37

Column: 41698_2024_752_MOESM1_ESM.pdf-84-GCH1
Genes (24): RPS2 FPR2 RPL18 RPL30 EMP3 H3-3A CORO1A FGR PTP4A2 EREG RPL10 LIMD2 IFITM2 NACA IFITM3 CLEC12A ADGRE1 CRIP1 RPL18A SERP1 RPS24 RPL11 BID BTG1

Column: 41698_2024_752_MOESM1_ESM.pdf-85-TESC
Genes (50): SOD2 OAZ1 FFAR2 RPL34 TGM2 LILRB3 RPS15 EIF1 S100A6 RPL6 LTA4H RRAS LILRA2 RPL39 PTGES SLC11A1 AIF1 PRAM1 RPS3 RPS12 SPN RPS27A FLNA CYRIA RPS7 NAP1L1 LYN CKB LILRB2 EEF1A1 CTSS RPS15A CHST2 SAMSN1 RPL26 TYMP CALHM6 SERPINB9 RPS27 RPS14 B4GALT5 EHD1 S100A8 RPS10 SAT1 RPL7A CD44 POU2F2 LILRA1 CD55

Column: 41698_2024_752_MOESM1_ESM.pdf-86-RPS9
Genes (62): CD79B CX3CR1 RPS23 PRELID1 GPR35 PTPRC NINJ1 SLC25A6 HIGD2A PABPC1 LILRB1 ICAM2 NRGN RIPOR2 SRGN MYD88 ICAM3 PLAGL2 RAP1B SERPINA1 ANPEP SIGLEC10 CFD RPL19 LFNG CDA RPL35A PSMB9 FCER1G PPP1R17 STX11 KYNU ADA SERPINB1 RPS16 VSIR VAMP5 FAM110A ATP2B1 JPT1 TNFAIP6 TCF7L2 S100A9 RPS13 RPS4X CARD16 PILRA RPS26 IRAK3 RPL13 ATP5MC2 LSP1 RPL36A RASSF5 CDKN1C ISG20 UBE2R2 DUSP5 RNF144B GPBAR1 HCK RPL10A

Column: 41698_2024_752_MOESM1_ESM.pdf-87-DRAP1
Genes (62): ARPC2 RPL14 BCL3 CDH23 RPS28 LYZ MTPN RPL5 ADORA2A TNFRSF1B ARPC1B TSPO SLC7A7 BASP1 PGK1 GPSM3 PRKCB ADISSP RPL29 SVIL C5AR1 IRF7 METRNL RUNX3 PLAUR RIPK2 HLA-B AP1S2 VDR RASGRP2 UBE2D1 BIN2 ARPC3 RPS3A PFDN5 RPL24 LRRC25 UNC119 IL3RA POLE4 C11orf21 RIN3 RPL32 LYPD2 SLC43A2 FGD4 TICAM1 FBP1 S1PR4 TKT CHST7 MBD2 LYST EIF3K PSME2 DDX21 TAF10 MNDA VASP PTGIR BACH1 TREM1

Column: 41698_2024_752_MOESM1_ESM.pdf-88-PSMB8
Genes (60): SRI LSM7 RPSA MAPKAPK3 SMCO4 ACTB ACAA1 PTPN6 HRH2 ZBTB7A UBA52 GRK6 RPL15 PAG1 NOTCH2 SPI1 TCIRG1 CASP1 GSTP1 RPS4Y1 PDE4B MARCKSL1 SIDT2 ADGRE2 ATG3 VCAN SNN NFIL3 GBP1 CYBB CYBA RACK1 PTMA PGLS NBN NCF2 HIC1 CAMK1 MXD1 FMNL1 TES RNF149 SSH2 PIM2 CYFIP2 EEF1D CDKN2D LIMS1 ABRACL TMPO EIF3L SYTL1 EIF3F HK3 RPL4 CPPED1 H3-3B S100A11 AGTRAP CD300LF

Column: 41698_2024_752_MOESM1_ESM.pdf-89-ZNRD1
Genes (62): RPL21 OSCAR C1orf162 POLD4 NUP50 RHOG HLA-E HLA-F RPL37 RPS5 OLR1 ATP1B3 DIAPH1 COX4I1 IFITM1 SLAMF7 HSBP1 UPP1 THEMIS2 CAMKK2 PSME1 MT-CO2 SLC16A3 PIK3CG RARA CHD1 TNIP1 CTNNB1 LRRFIP1 ITGAL AMPD2 UBE2J1 CMTM6 RBM8A PAPSS2 RPS21 SNRPB WAS WTAP PLXNC1 BIRC3 HLA-C TPI1 CCDC69 GABARAPL1 RPL12 MTHFS PYCARD JAML RXRA DOCK8 TAMALIN PFN1 STX10 TRAF3IP3 CALML4 OAS1 ZNF385A ZNF703 GMFG CAPNS1 RELB

Column: 41698_2024_752_MOESM1_ESM.pdf-90-DMXL2
Genes (61): SMDT1 SLA MAFB PLD4 ADGRE5 CLTB PECAM1 COMMD6 RILPL2 DENND6B RPLP1 XRCC5 ARAP2 TIMM17B GPR132 CNIH4 PKN1 RAB10 RNH1 C9orf72 SLC25A5 PGAM1 SLC25A37 LYSMD2 CCNI RPL23A PHF19 PSTPIP2 REL SEPTIN9 GABARAP PIK3AP1 SLC25A3 EMILIN2 SNX20 PSEN1 RAC2 ASGR1 PSMB10 RASSF2 PPM1F RPS25 GSTK1 NFAT5 PTGER2 BATF3 ABI3 GTF2B RHOC SP3 ADK CHCHD2 RPL9 ITGB2 SUPT4H1 CDKN1B PNPLA8 SPATA13 RPL7 SECTM1 CCDC88C

Column: 41698_2024_752_MOESM1_ESM.pdf-91-GDI2
Genes (62): SCLT1 NXT1 CSK NUMB CARD19 GPCPD1 PTPN1 NDUFS7 EIF6 APOL3 RPL22 SRSF9 EIF3H CLEC7A PPP1CA ATP5MG SLC2A3 ACTR3 CD47 GNG2 IQSEC1 PKM SH3BP1 HDGF PPA1 FAM89B CDC42EP3 SNX18 PTPRE PRR13 CASP4 SORL1 PRMT2IP LTB ERGIC1 WASF2 ARRB1 NAAA SEC11A TRAF4 LRRK2 PDLIM5 ARHGDIB HES4 UBXN1 DNAAF1 CYCS RAB5IF FYN COX7B MX2 MTF1 RNF19B GSTO1 NEDD9 DENND10 SNX10 AP2A1 PTX3 FCGR3A JUND RPS18

Column: 41698_2024_752_MOESM1_ESM.pdf-92-RPL17
Genes (62): MOB1A UQCRC1 OXR1 RNF141 RGS18 BACC1 LMO2 GCA TRIM38 DOCK2 EEF1B2 EIF4E2 CUX1 PCMT1 NDUFB5 AREG AOAH MGAT1 GHITM PLEK GNG5 RPS6 CCT5 SH3BGRL3 PPM1N SCIMP ACOT9 PLAAT4 IDH3G MDH2 FXYD5 BTF3 SNRPG RNASET2 ABHD5 ARHGEF1 CFL1 NDUFA12 MKRN1 VDAC2 LACTB SMCHD1 MOB3A RABGEF1 BAZ1A RALB ELF1 ACTR2 PHB2 RELT PLSCR1 DENND5A GK FKBP1A PTPN2 GLTP LSM6 CYC1 RIOK3 SKIL NLRP3 MTHFD2

Column: 41698_2024_752_MOESM1_ESM.pdf-93-MALT1
Genes (62): OSER1 OTUB1 TLR2 COX5B CHST15 GRB2 ARL4A LY6E IL10RA FOSL2 DNAJC7 NRARP SELPLG PNRC1 UBE2L6 MYL6 PSMA6 TSC22D3 B2M LPCAT1 SEC14L1 SYF2 DNAJA1 SF3B2 NDUFA13 PIM3 HK1 WBP1L STK10 NFKB1 RPS29 CCT8 POLR1D CNN2 COX7C CLNS1A EFHD2 CERT1 TBC1D1 H2AC25 EZR UBE2B TFRC TNFSF13B RPL22L1 MRPS24 UXT COX7A2 UTRN ARF5 LCP1 LAMTOR4 PAK1 TET2 SMAP2 PSMB3 DBNL PPP4R2 FGL2 SYAP1 HAPSTR1 GRAMD1A

Column: 41698_2024_752_MOESM1_ESM.pdf-94-GBP2
Genes (63): TOMM6 ADRM1 EIF5A SYNGR2 PFKFB3 PSMA2 EHBP1L1 YWHAB PSMA4 IL1B CDKN1A SLC31A2 ENY2 EVL RGS19 ATP5PO TSPAN14 ATP5F1A PPP1CB WDR1 SIAH2 MYL12B RTRAF TLN1 RBM4 UQCRFS1 MYO1F RBX1 MICOS10 TRIR VPS29 ZNF706 SP110 RPS11 SH3BP2 PLEKHO1 RPLP2 SLU7 CST3 GNB2 CD300A APBB1IP KRAS EVI2B AKIRIN2 TNFSF13 PFDN1 EEF2 THBS1 HMGN2 CIB1 MSN RAB8A PMVK TOB2 ARRDC1 HBP1 TBCB VPS35 VMP1 EIF4G2 TMSB10 GNA15
